Paper: PMC5355158
Gene lists read by software from the paper's tables and supplementary files (Rummagene). Names were converted to human gene symbols, whatever the organism studied; row order is not kept.

Column: oncotarget-08-14017-s002.xls-cudc907processed-de_csv-Gene_names
Caption: increased or decreased after treatment with CUDC-907 in both cell lines (Figure 3A and **Supplementary Table 3**)
Genes (112): LRRC58, MYD88, STAT6, HMGA1, U2SURP, PCYOX1, DHX37, FTH1, ARHGEF2, FADS2, SMARCC1, TELO2, SPAG5, GNG7, CDC20, YRDC, CDC123, POU2F2, AKAP8, ABAT, ETHE1, CACTIN, RIF1, CEND1, RRAS, MGST3, FANCI, MRFAP1, NCAPD2, HELLS, TOP2A, TYMS, SDCBP, NCAPH, ARL6, BLK, SMARCA4, TUBB4A, H3C1, CSDE1, PBRM1, TOP2B, GRK2, TTC4, ACADSB, KIF15, LIMD2, RHOH, HMGN2, IKZF1, NUP50, SCAF11, LARP4, OAT, RRM1, ZMYND8, LMNA, PCLAF, ABCF2, BCL2L11, RRM2, CLUH, PMS2, RBM19, MACROH2A1, NCAPG2, PSME3, TTF2, ZC3H12D, UBE2C, H1-10, CIP2A, CHD4, WDHD1, NCAPG, CXCR4, BLVRA, DHFR, UBE2T, CDK1, WAS, NIBAN3, ESF1, UCK2, GMIP, ZMYM3, PSAP, SPAG7, TCF25, STK10, MLH1, EPHX1, NOB1, IKZF3, LIPA, SLC25A4, H4C1, AAMDC, ARHGAP30, ALDH2, POLE4, BTK, ECHS1, PLD3, ENDOG, SPC24, TIMM8B, MCM6, AURKB, UHRF1, TAF9, TSR1
